Paper: PMC12147598 (part 1 of 3)
Source: Rummagene, which extracts columns of genes from supplementary tables. Genes are given as human symbols even where the study used another organism, and not in the table's order.

Column: mmc2.xlsx-Sheet1-Gene_name
Genes (2401): MCTS1 PGK1 RASSF5 MINK1 FEZ1 PHACTR2 PTPN9 SKAP2 APOO WBP1L MVD TREM2 JAML NTS SMARCA2 USP33 DNAJC27 CBLN1 NDUFA6 LAMP2 CERS6 HSPE1 ENTPD4 PDK2 ADAM22 HNRNPD SLC36A1 RNH1 EFR3B GIPC2 HSF4 TMEM41A NUB1 CACNA1G LAPTM5 KCNK9 YAF2 NR2F6 TDRP BFSP1 PLXDC1 DHX30 FGF21 TPD52L2 KIF22 COMTD1 BCL7B HIF1A IFITM10 LPCAT2 GAP43 CYBB PITPNA LASP1 ESYT1 KPNA2 AXL KCNJ12 KCND3 SH3GLB1 C3 LGALS3BP CDR2 SLC6A9 MMP16 SLCO2B1 HTR2C KLF10 FADS3 MASP1 ARFIP2 ADAMTS4 NDUFB11 SLC37A4 OS9 DLGAP3 RHOC DMAC1 LRAT MRPS31 CD200 OMG CMC2 TUSC2 CDCA3 MAN2B1 HDAC1 ALKBH7 PAM16 THRA PLEK KTN1 MKNK2 DOC2A LDHA MAP6 RABL6 FYB1 SDF4 CHORDC1 TGIF1 XXYLT1 CDC34 G3BP1 TJP1 DIABLO PCLO SYP EIF2AK2 UBTD1 INKA2 EMC3 LAMTOR5 REG3A KCNA6 VMA22 ZFAND5 ENHO SPAG1 SOD3 PLCD4 SNAP25 UBE2S CBARP OSBPL6 DCN PCYOX1 HSPA2 IFT43 PLPP4 DRAM2 LATS2 SDHD SLC24A4 RAB9A NPS IER5 MYC CLSTN1 HSPB6 SHMT2 DNASE2 MED27 CD276 SPHK1 CPD STEAP1 TMEM120A SLC27A4 CARD9 OSBPL2 RAB33A HAX1 EEIG1 TXNRD1 FGD2 SLC35E4 JUNB SOAT1 EAF1 KRT28 RBM11 DKK3 ARL16 AP4S1 HDAC11 ASIC1 MYPOP SCN3A SLC39A1 NAXE PFKL LAT2 MPND ACLY CLEC10A PSAP MYT1L SLFN13 TST GLS KGD4 GSTA3 IFFO1 ESRRG MEDAG TPBG ZDHHC9 DYRK2 PPM1J ARHGAP5 SCX HAPLN4 RIPPLY2 ZFAND2A RIOK3 MXD3 NDUFAF5 ASAH1 STX8 YKT6 PPP4R4 PMP22 PPEF1 RHOV MAPK3 TRMT2A SUMF1 NAV1 IRF5 RRAD ITIH3 PROCR NFIL3 CD53 MRAS GFAP ALOX5AP HEBP2 ABI3 MRI1 REC114 RNF112 DUSP1 MRPL38 BCL10 CHST2 SRI PYGB DBI CSK ENTPD6 VAMP2 ETFA POMGNT2 NDUFA8 SLC25A5 IFRD1 CDC5L SLC1A4 PTPRA ARPC1B ITM2A FGL2 MAPK12 ABHD6 ACTR2 PLXNA1 PRRT1 CALN1 FZR1 SLC3A2 IFNGR1 NDUFB4 TTYH3 SPTSSB GM2A RRP9 PPDPF RELL1 NKAIN3 MRPL48 TP53I11 ARPC5L FRMPD1 TOMM7 GDPD5 SPARC GRIA2 PIK3CD RGS3 PARP3 ABHD3 PAXX MRPS11 PRPH TPM3 KCNG4 TMEM203 MGMT ITGB1 OAF TSPYL4 TEX261 RND2 AURKA TMEM222 NFIA PLOD2 ARHGEF25 CACNG2 DLGAP4 CRIP2 PSMD2 AP1B1 NEBL SLC2A5 RPS5 TOGARAM1 CNST KNDC1 CCDC152 LIMD2 HES6 DNAJB9 CHAC2 LCP1 AIF1 ATF3 TPD52L1 VEZT BANF1 WNK2 APBB1 CYB561 ADAM9 FUCA1 CPT1C DNAH17 ATP6V1A PRXL2A UST RGS4 VPS37A RRP12 VSTM2L FAM135B AKAP6 FHOD3 TRIB2 PNMA8B ADM CISD1 GRB14 CBR1 KCNAB2 ITPK1 PTMA VGF CSNK1E ITGA6 GNG13 HTR3A DPP10 HERC3 ANGPTL2 STK39 CADM1 S100A3 MDP1 RPH3A FBXL15 PRMT8 GALT ABCB9 DCLK1 REEP1 GNG12 ARVCF PDHB VAMP1 NRIP3 HMGCR IGSF8 MS4A6A LCAT MAPRE3 IFNGR2 ABHD8 MSMO1 KCNC4 IRF9 TMEM86A CARS2 ROCK2 RPL22L1 AP3D1 STAC2 SLITRK1 NEK6 PDGFA ANKRD13D DNASE1L1 PVR RNF2 SSH1 LRRTM1 AKAP17A PFDN1 ETV1 CORO1B ACVR1 SPCS2 RAPGEF4 GPR31 SCG2 UBE2D1 PIP5K1B CSRP3 SEMA4F RNF208 GOLM1 HTR2B TRIM15 CHN1 COQ3 MYO10 TMEM14A PTPN6 HCN2 NUPR1 CAP1 SYNM MFAP3L RAC1 CXCL17 CCDC172 SGPL1 SERP1 SLC25A25 PTPN5 CHN2 PARN PTN HOMER3 PDIA5 CSNK2A2 ATF4 PTPRS CHRNA1 MT2A GFRA2 MYADML2 CMPK2 EIF3J ADGRB2 CIMIP2A CRAT ABHD17B PLEC CYFIP1 CCL7 LGI3 TNFRSF1A SERINC5 NTPCR KLHL17 SEL1L3 SNX1 CHRM2 FOLR2 LSP1 MINDY3 TTC9B C1QC DOK3 SAT1 NDUFA13 NGFR RAB8A APP IRAK1BP1 CLN8 SCAMP2 CDR2L CPT1A TMEM176B KCNE3 NUDT16L1 HOXD1 MOB3A PITPNM1 KCNIP4 SPOCK2 TUBA1A HSP90AA1 TIFA DDIT3 TMSB4X STK16 TSEN15 STX7 SPSB1 ARFGAP2 LURAP1L TNFAIP6 TMEM126A PDXP NUDT14 TLN1 CLDN4 MSN ACTL6B EPN3 RAB3IL1 CDO1 RIMS2 FABP5 DAGLA SGPP1 ANXA2 MANF OTULINL FCGR3A PHKG2 USF2 TALDO1 SERPINA1 CD37 WDR55 PSMB9 OLFM3 HACL2 EXOC5 CDH22 STBD1 PLA2G3 CD7 FN3K ANKRD34B FCER1G RAB11FIP5 SEMA6A NRARP TAGLN CSPG5 RASSF10 GOLM2 PSMD8 PTTG1 CTNNA2 EID2 ERC2 CCDC175 CD33 RBFOX3 PDPN NTSR2 ZFP36L1 RAB15 DNAAF10 HTR3B TCN2 NAP1L3 PLCB4 GPR158 PLAU SLC7A5 UFSP1 KBTBD2 SAMD14 CIAO3 BTG3 GBX2 TOMM34 TMEM208 GAS2 LDHD CCDC102A NDUFA2 IL13RA1 CD14 DPM2 CLIP3 AHSA1 SYNDIG1L CD4 VAT1 COQ8B TMEM60 KCNJ14 ABCA3 LHFPL1 SMAD9 PANK1 THBD SERINC4 HSD17B7 CHRNB2 ZFP91 STMN1 PKM MEF2C MYH14 SNCB DNAJB2 INAFM1 FSCN1 TMOD1 NPL PCSK2 FCRL2 LMO4 PARP1 ARL2BP SLCO5A1 VAMP8 C1QTNF5 FBXO9 GABRG2 RIT2 CLDN12 SMIM29 NDUFAF3 VPS29 LEO1 NAA20 H3-3A MRAP2 SH3GL2 MYL12A GNPDA2 SLC1A1 KCNS1 RGS10 ADGRL1 CLYBL NFIC SCAMP1 ST3GAL5 BID CIAO2A LIN7B LSM2 LAPTM4B TMEM35A MRPL19 TMEM11 AP1AR VIM DGCR6 CTSB NPTX2 GSTP1 MOAP1 CGNL1 SESTD1 SLC19A2 PLEKHA3 TM4SF1 VSIG10L NCKIPSD RERG SLA EN1 FDPS PPP1R12A TCIRG1 HEBP1 ASTE1 MEIS3 MPC2 CTSS ABHD1 CFH MEGF11 HEXA PRIMA1 SCG5 MRPL2 LMBRD2 ADAM11 FKBP4 NR1I4 TUBB2B BCAT2 VPS26A FMC1 TLN2 FRY TCEAL3 HEY1 BTG1 COX6A1 BCAM CCL27 CMTM7 PNRC1 PGRMC2 NDUFS7 RFK CD38 RASL11A SLC31A2 ALKBH3 TMEM50B CFP RET ARAP2 C1QB ENTPD5 GOLGA4 SLC7A7 ZBTB11 DDX24 MEST SDR39U1 MBTPS2 EGLN2 ST8SIA1 SAP30 PGF RAB5IF CASP4 MIGA2 SCN11A TYRP1 MTAP RTN4RL1 SIRPA ERI3 ARHGAP24 PACSIN1 PPP1R36 RASSF8 CALB1 DHX16 NSG1 PARM1 CDC42SE2 SEC63 FLT3 SGCB TSC22D3 LMO2 NDUFA5 LYPD1 MADD ARHGAP20 STAMBPL1 DACT3 C2 POLR2J AGTPBP1 RHBDL3 SLC7A14 NDUFAF2 TSPAN3 GRK6 TIMP1 ISCA1 TRIM47 SNAPC1 SORD CLEC12A PELI3 CACNA2D1 CYRIB TES IFI30 MAP7D1 NUDT8 ELMO1 FKBP1A NCOA7 TMEM38A HACD3 ATG12 RALGDS LRRN4CL FGF9 BEAN1 SDCBP2 DAP UBALD1 ANXA11 TPM4 CALML4 PTBP1 CORO1A STAT6 SNAP91 TSLP GLRX5 EDIL3 SHH SYT4 CHAC1 CSF1R GPR183 ZYX EMP3 AKR1E2 LINGO1 NABP1 CAST PLOD3 METTL9 AP3S1 SMIM14 INKA1 ARFIP1 CIT CEP120 MRPL42 TMEM117 SH3BGR SH3BGRL MAD1L1 DYNC1I1 RASL10A HTR2A DTNBP1 CDC25C DSTN MAGED1 ATP5MC3 PCTP CALCA TIMM29 MRGPRE PTRHD1 CNTN4 SHISA5 NKIRAS1 CMIP SFXN5 B2M CBLN2 BNIP3 NFAM1 CD47 CD68 ST3GAL4 ISL2 EGFL7 PDE4B RAB9B MCHR1 U2AF1L4 TGFBI TSPAN17 LIMK2 STOML2 NINJ2 CACNG3 GJC2 KRAS UBC SCD PJA1 TP53 ARRDC4 TIMP2 FBXW8 MID1IP1 ATOSA SUMO3 CCDC126 NAPB TRAPPC4 NOP53 PTGES GPI OCEL1 SMDT1 IDH3G ONECUT2 PPP1R2 PLCD1 PRPF19 GGTA1 UQCRB SLN CXCL13 DDT CIDEA MAP1LC3B PXK RNF19B SSX2IP IQSEC2 IBSP SQOR KYAT1 CD74 PHLDB3 PDP1 MOGAT2 ANXA5 IGSF21 USP2 EDN2 XPNPEP1 PCBP2 APEX1 MVP TLNRD1 DTD2 APOD CFI MRPS17 ARPC2 KIFC2 CYRIA PJA2 TOR1B GAPT PDCD2 PRIM1 TIPRL TMEM179B PRELID3B SLC39A13 CD180 SLC44A2 KCNQ2 RAB31 BCAN PHLDA1 CMPK1 GDA BTBD8 TMEM150C RNF157 AP2A2 CEP63 TM6SF1 NECAB3 BLVRB JKAMP SERF2 GTF2I ALDH3B1 SOS1 BIRC3 CFAP20 PCYT2 YPEL4 AOX1 DIRAS1 PVALB SDHAF3 PAQR3 DPYSL2 PINX1 CYP4B1 CDH18 MPV17L2 JPT1 EPSTI1 PPP1R14B CRLF1 GSTZ1 VPS37B SPOCK3 EGFL8 RARRES2 C2CD2 GPRASP2 UAP1 GRWD1 GADD45GIP1 NT5C2 KHK ADCYAP1 STMN4 MRPL16 RASD1 NDUFB10 COX5A BEST1 SLC10A4 ATG2A PLIN2 PLEKHH1 NFYB MLLT11 SYT3 REEP4 COXFA4 PLAT CBFB SMAP2 PLK2 KIF3B GPX4 ELL2 ITGA7 SERINC2 PPP1R14A CENPU SRP19 GNAI3 SPR AAAS PPP4R1 BCKDHB ATP1B3 KLF7 HMBOX1 TRIAP1 PLEKHA2 SMAD1 INSIG1 PLAUR MMP15 PCLAF C1QA RNF7 PFKFB3 MORN5 CIDEC SFRP5 TMEM179 PTX3 CYTH2 FOXN3 HAS1 NDUFAF7 HAPLN2 SCAMP5 THAP3 HERC1 ASPNAT TNNC2 IRAG1 BOLA3 CDIP1 SRA1 TESC OSBPL3 LRRFIP1 EEPD1 EFNA1 CDK5 NOP56 STK38L SMIM3 UTRN CRTAC1 AHR BLOC1S5 ONECUT1 GOLGA7B GEMIN7 PPP2CB RPL14 KCTD13 TSPAN13 DPP6 XBP1 MANEA LEPROT UCP2 LGALS1 ZDHHC18 PABPC1 ZBTB38 ATP1A3 XDH NAGK ANKRD33B LYZL1 REM2 PLS3 MRPS5 NEFH NCDN RAMP2 HS6ST1 TMEM17 CYSTM1 DCAKD AJAP1 RP9 YBX3 NOP14 ETS2 CHCHD1 EIF1B UBE2M CTBS DLST CYB5A PPP1R1A ZDHHC2 PROKR2 SLC51A BLTP3B CCDC184 MAPK8IP2 GMPR LPCAT3 CHCHD3 FGF13 CRMP1 ACHE TMPO TMX1 ELMOD1 TTC39B BAK1 CLEC2L NCS1 ANGPTL4 ATP5F1C ARF4 SLC7A6OS SRC HK1 CRLF2 KCNMA1 POLR3C STMN2 ARMCX6 WBP4 EXO5 CLU MTMR7 ATP11A CPSF2 LDLR KLHL24 NPY TEX9 SDHA PDE1C SPDYA NDUFS2 SCPEP1 NEXN FAIM2 CTSZ GPR162 B4GALNT1 PLP2 FAM131C RARRES1 NUDT2 SLIT1 ANKRD1 SLC25A3 PCBD2 S100A11 GRN TPBGL TBC1D10A CNIH4 PRC1 OSTC CDKN3 IRF2BPL GABRA1 GNG10 TRPV2 FYN TGM1 C1S BZW1 MX1 RASA1 NLN TMEM14C ROGDI CHCHD7 GLS2 MRNIP MARCKS ALKAL2 RIPOR1 MED15 TSPAN5 MRPL37 IL33 CGRRF1 SLC1A3 CKMT2 GAL SH3GLB2 SSC5D LRRN2 MRAP H2AC18 BTBD2 SPI1 CCDC160 TSPAN2 IGIP PTGES2 PECR MDH1 SIPA1 TSPAN18 RPS2 CEP19 SRPK2 PRSS12 CPNE3 FCGR1A COQ10A GPCPD1 YPEL3 GFM2 PLA2G15 MAP2K6 CAMKK1 ITM2C IDI1 MAP1S ANKRD55 ATP6V0A2 KLHDC10 PIGH ARMH4 NR2C2AP LYRM7 AK2 MTUS2 GNAI2 MBOAT7 TLR2 DUSP26 ACOT13 EVA1B G0S2 S100A4 IGFBP2 BLNK CD44 SNPH IRF8 TMEM184C NR1D2 DNAJC6 DOK4 FABP3 PHYHIPL SOD2 RALA CSDC2 ANKRD35 EFNB2 PPP1R18 AVIL FABP7 SLC39A5 RPA1 GPR88 TOMM5 CDC42SE1 CENPN ASPHD1 SLC35E3 RAB11FIP4 HNRNPA3 PCDH7 CHD6 LPIN1 TXNDC5 AIFM3 TMEM196 PIK3IP1 PTP4A1 SPTAN1 PRKCE SYNDIG1 HCN1 ACP6 CAMTA1 LRRC73 ST3GAL2 ACTB PCDH17 TAF11 EIF3C MAEA GRIN1 RCAN1 NMB ID4 NUDT22 HPCAL1 TOR1AIP1 UTS2B FOXP1 EIPR1 PRRG4 LAMTOR2 HMGA1 MKKS MMP12 BCAR1 PTPRF TEN1 ARG1 DRC5 DNAJC15 LRCH4 ST8SIA5 CEBPD ABHD4 SLC14A1 INPP5J LIFR EIF2AK3 CACNB3 HYPK CAPRIN2 RUNDC3A SMIM8 FLRT3 CHGA HOXC9 HELQ CCNH SLC4A1AP SPINT1 CARHSP1 VAMP4 DGKI MCTP1 GPAT4 COX5B GFRA3 ZNF106 GATB TPD52 CHODL ATP9B IFITM3 OSTF1 PNCK GNGT2 SORBS1 GPR150 USP46 TUBG1 MTCH1 CHST15 BASP1 ENTPD3 ARID5A FDX1 DHCR24 OXR1 FBLN2 ENDOG IFI35 UNC45A CD40 DEF8 CTSH DHFR NRIP2 DLEU7 ATP2C1 MOGAT1 FBLN5 GADD45A PPP1R1C ALDH9A1 NRG1 CIRSR VCL PLEKHD1 SPINT2 TCEAL6 ZFYVE27 MAX CITED2 SMIM18 LARGE1 NDUFB9 A3GALT2 GLIPR1 JUN TOB1 MGP NPC2 MAP3K3 KCNN3 DTYMK ARPP21 GRIN3B ARRDC1 CD48 BIN1 PTPN1 BIN2 SPATA1 CNN3 TMED3 ARMC10 TSLIG3C RGS2 JAK2 RASSF1 PSMG4 FTH1 RPL21 TMEM53 SEC14L1 CNTN1 PF4 B4GALT5 LAMP5 PPP1R15A OSGIN2 THEM6 HTR1D SEC23A KLF6 MAN1C1 GPR137 COPG2 ATP1A2 CRYGA PKIA RAB3A MRPL23 CAVIN3 SCN1A ERCC5 SLC25A20 CXCL16 ENO1 FN3KRP EIF4E3 SGPP2 KCNH7 LRRC75B CASKIN1 ELP3 CDIPT LUZP1 ABHD12 FAM234B MB21D2 TRIM37 RAP1GAP KCNS3 PIGP PHGDH ANKRD46 UBA1 EMC9 WDR6 WASF1 BCL3 KRT222 ACP2 TNFAIP1 PXMP4 TSPAN9 FAM110A TSPO TNIP2 C11orf68 CST6 RNF114 ACBD4 NDUFS1 ABLIM2 PAQR4 NDUFB3 IL10RB PRKAG2 SLC39A6 FPGS ADAP2 PSME2 TMEM43 HOPX JMJD6 MT3 PDLIM1 NME4 CLIC3 GPRC5C SLC23A2 PRDX3 HEXIM1 VPS4B IDNK IDS NDUFV2 MPV17L KIF5C SUSD4 KANK4 CISH INCENP ARL10 SSU72 VKORC1 NEDD9 ACYP2 ST3GAL6 RWDD4 MTDH PLEKHB2 TUBB2A PTPRN AVPR1A KCNA1 RND1 SRGAP1 CKLF MUSTN1 RIC8A GRHPR PTTG1IP PHYH POLR3G HS3ST2 STOM CASP1 NOMO1 ZDHHC22 IL1R1 GMFG CCDC91 PDS5B SERPING1 TRMT112 VWA7 BBS2 UCK2 SLC5A7 GCNT2 KRTCAP2 SIPA1L1 ATP5MG KCNMB4 PRR13 HMGB2 DYNLT2B CLIC1 FHL1 HAMP NEK7 SUCLG1 ALKBH5 RTN2 PANK4 TNFAIP8 RAP1GAP2 SOCS3 EDEM2 VIP FHIP2B TCEAL9 PCNX1 TMEM248 FUZ LRRC59 PLD5 MYD88 LYN ATPAF1 TMOD2 CHMP1A MICU1 GPR108 PRKAR1B GRSF1 GLUL MGST2 HIP1 ACYP1 RHOF WDR1 VWA5B2 ANKRD27 RHOT1 RND3 TAX1BP3 ADGRG2 CAPG PCED1A TSPAN12 CTSC ORC2 ATP1A1 NEFL BOD1L1 LDAF1 CNOT12 LMO1 PAF1 TM7SF2 POMP IDH1 TNFRSF12A SLC9A1 RSU1 RELL2 WASL CCDC32 JUP AMPH TIPE2 PTMS PGRMC1 IMPDH1 HAT1 TXN CAMK1 ERP29 GPR34 PNP GNAS GFPT1 UCN SNX7 AIMP2 TRIM23 ANO3 EPHX1 AP2B1 FHL2 APH1B PLTP LITAF APLP2 PLPP5 NT5E LSAMP PAICS MTMR9 MAN2A2 ASMTL TMEM119 TTC32 FRMD3 P2RY6 SPARCL1 HSD17B8 TNIK RNASET2 CTR9 GLRB ADA RHPN1 TPK1 BDNF TMEM205 GGCT HDHD5 B4GAT1 ECEL1 NDUFB7 MYADM GOLGA7 AK3 KNSTRN CWC15 CFD SEC22B OCIAD2 CIZ1 HSPH1 STK32A TNS1 GPR84 GPHN CTPS1 P4HA2 COX7B GADD45G SEZ6L2 MAN1A1 PGP HSBP1L1 TPRG1L RASL11B UBE2A DYNLRB1 TSPAN4 ST7 AZIN2 LRRC49 CAMK2D CDS1 VAT1L NDUFB5 NID2 ITSN1 C5AR1 SEMA3C NARF PRKAB1 CCNG1 SLC41A2 ELOA MANBAL ARHGEF4 KLRK1 SIDT2 PLSCR3 DGAT2 NRSN1 SLAMF9 PYCARD HSPB8 CYFIP2 IL4R CFAP36 FAM78B SELENOM HDGFL3 PHPT1 EVL SLC2A1 CELF2 OTUB2 GABRA2 NUDT7 SLC4A10 NAAA ELOVL5 TMEM223 LAPTM4A TMOD3 AVEN DYRK3 NAA60 ZC2HC1A DNAJB4 SOX15 KCNH2 ASS1 HSPB1 CRBN PPP1R12C RSPO2 PITPNB MLC1 TMED9 ZFP36 LAP3 RAB3C DGKE SP100 CD59 PGM2 HOXC5 ATP5PO GFM1 RAC2 WASHC4 CRY2 PIANP VSNL1 SCN3B CIB2 ALCAM DNAJC21 CBX8 CREB3 CYP4X1 KCNIP3 TMEM134 GADD45B SSBP2 FAIM CDKN1A CHST12 RHOQ GLRX2 CSGALNACT1 HHATL NDRG2 OTUD6B NME1 SLC27A3 TBC1D14 PTPN2 ARPC5 RPS24 FCGR2B KRT26 MRPL33 NME7 SPRR1A IZUMO1R RGS6 PDE6B PLBD2 PDGFD AZIN1 CACNB1 SOX11 NACC2 STAT3 PCBD1 HDAC2 GRIK1 PDCD6IP THOC7 FUNDC2 LSM1 CEP44 RAB18 CCT6A TMEM87B PAK1IP1 NDUFS4 PRDX6 HAPLN1 PSMG3 IGHMBP2 AVPI1 SCN9A COMMD3 S1PR3 CPNE6 TIFAB WSB1 TMEM218 RITA1 GPR68 TCEAL1 SAPCD1 GFUS NXPE3 PLA2G7 YIPF5 BCAS2 MMD SRGAP3 GAMT AP1S2 ACAN VSTM2A ABCG1 CRYL1 PDCL3 CBX6 PLD4 NFASC PSME1 PPM1H EHD4 MRPL21 PLEKHO1 REG1A NDUFS3 P2RX5 TAF10 SH3GL3 CCL2 RAB13 CSF2RB CLDND1 NDUFAB1 KCTD3 SUSD6 HMOX1 HCAR2 ADRA2C TUBA8 AIG1 NSDHL PALM2AKAP2 IL24 KCNC3 SAMD9 EHBP1 KCNA2 FSTL1 LDHB TTC9 ETV5 LTO1 IFT27 ACAT2 ZMYND8 SYNGR2 PRXL2C P2RY14 BEGAIN RNF167 PPIL1 HMGN2 ABCA1 SERPINB2 JUND MCUB TMEM183A NAMPT CTSF LARP6 BHLHE40 HNRNPF TMEM255A CX3CR1 GLMP CHST10 PIGX SUN2 RTN4R CXXC5 ATP2B3 PDCD4 GABBR2 PIM3 ACBD3 MSRB2 B3GALT5 SEMA7A SERPINA11 CD55 RGMA NELL1 SMS CALCB SLC22A17 VAV3 HOXC8 CD84 GRIA3 NECAP2 HAUS6 NDUFA12 MAGEE1 SULT2B1 KLHDC8B RBMS3 RPE F10 MAPK1IP1L ID3 NRXN3 CTSL AP1S1 SLC17A7 SLC16A14 UCHL3 LRRC24 CRISPLD2 PFKM GPC1 MAPRE1 RGS1 GABRA5 TMEM192 TRAFD1 RNASEH2C NHERF2 CSF2RA DTX2 PGS1 RCAN3 HBB MAP4K4 ARHGAP15 PPM1F MRPS34 AKR7A2 AIFM2 TMEM145 MRPL58 DZIP1 RAMAC ABI3BP DNM3 RASAL2 CFAP410 ACSS2 CELF4 STK11 NDUFS8 YDJC TCOF1 EXTL2 MRPL57 ABI1 ACSL6 PHKA1 PRKACA FLI1 JAG2 DBN1 LRRFIP2 AFTPH EIF2B5 PTEN ARFGEF1 CPNE4 SS18L2 FOSL1 CBLB CS KCNAB1 TSLIG3A LIMS1 NCAN SLC12A5 MLF2 NDUFA11 CLTC ITGB1BP1 TTLL7 AIP SPNS2 MAP2K1 RAC3 ITPKC HIGD1A AMHR2 ACAT1 ACSL3 LIMK1 PROS1 TRHR NRIP1 ABCD2 ORMDL2 ARMC9 ANXA3 EHD3 FAM117B RAP1B SLC25A33 CCDC28B SLC29A4 TRAPPC10 SYNGR3 PIM2 GSTA4 IER3 PFDN5 CDC123 PDLIM4 RALB IFT81 TAPBP NDUFC2 RAB33B EBP REX1BD IGFBP7 SHISAL2B RPL24 PAK6 ZCCHC12 SLC25A29 NUDT19 PTPRO GPR22 CAMK2G MYG1 CRYAB TMEM25 FXYD7 DUSP15 CMTM3 PDE2A MRPL12 CRABP2 ACSL4 DMXL2 LCE1F MGAT3 SMAGP PSIP1 GCHFR DPM1 EIF4EBP1 TUBB6 SERINC1 DRD2 CPNE8 ZBED5 MT-CO3 MCEE YBX1 TMEM259 DDA1 BLVRA ELF1 MMP3 UBE2R2 DDAH1 SNAPC3 TMBIM1 BTG2 PRAF2 STRIP1 PEA15 PIK3CA SAPCD2 RIMKLA SYT12 CDK14 RBM3 NDUFC1 ADAMTS1 STX1A NEFM TUBGCP3 TOM1L2 CLIC4 PURA FXYD5 PPIAL4D GCH1 RASGRF1 QDPR TIMM17A HOXB6 NPTX1 CLMP SPRYD3 IFI44 MX2 NTNG1 GNB2 MRPS35 MTFR1 TNFRSF21 NFE2L2 EML2 P4HB PLPP1 SIRT3 AMPD2 ARF5 CLEC7A P2RX6 TMEM54 GPM6A ADPRH LRRC42 UQCRC2 CCR5 BAP1 AGL LYSMD2 UBE2O DGAT1 ATP5MC1 RPRML SELPLG CDK5R2 GLE1 PRKX CST3 MRPS18A GLOD4 ITGB2 PPP3R1 ANO6 TUBB4B KCNN2 CYP1B1 CHL1 LGALS3 CSF1 NOVA1 KCTD17 MSTN MRPL35 EEF1A1 CAMK1D SMYD5 DISP2 CDHR5 PA2G4 CHGB ALDH3A2 TCEAL5 NET1 ANK3 TPGS2 GNB1 CNMD GPR19 IL27RA NUCB1 NMI HELLS EIF4A1 CR1L MRPS28 GNG3 EPN2 MISP3 CYBA ZFTRAF1 ABCF3 FXYD1 PORCN WSB2 NTM SBNO2 CNRIP1 KCNK1 NDFIP2 BDH2 KYAT3 CDV3 CCNB1 SESN1 SYNE4 TPH2 CAMK1G LGMN RAB32 NRG4 CMTM6 NCF4 NIPA2 PSMB8 GYG1 DPYSL3 DUSP6 ASPHD2 IL6 UBE2QL1 CAPN5 EEF2K GPRC5B SNAPC2 TBC1D1 MALSU1 OTULIN CACYBP L1CAM FGF12 MRPL55 UNC93B1 SPRY3 KCTD2 RPRM FLOT1 CORO6 UTP23 IPO5 TRIM65 EZH2 TWF1 PDZD8 GAS6 ATR NCOA1 CNOT7 PANX1 MED24 LRPAP1 LPCAT4 ALAS1 MAFB NAP1L5 CFLAR GABRB1 ATP2B4 CRISP3 ALAD HSD17B10 TMEM176A RCSD1 HNRNPL ATP6V1F PATJ DAD1 SLAIN2 ATP6AP2 TMEM233 SLC9D1 DZANK1 SLC7A10 AMIGO1 LHX4 ID2 LRRC4B NUCB2 POLR1G MAGED2 ANKRD52 LY86 MAOA NNAT STX4 PCOLCE2 RCL1 FLNC MPC1 ISL1 MOB1A CDC25B SLC7A6 LSM7 UBLCP1 SIX4 NFYC BAG3 HEXB HCK FCHSD1 SIRT5 PDE1B RNF128 MRPL22 PRKACB NTNG2 ATP5PD SRP9 MYO1B NRN1 IDH3B TRIB1 IQSEC3 CREM BCL6 ATP2A2 RRAS2 ABHD14A KCTD10 TIMM10 PSMG2 SLC45A1 TGFBR1 TSPAN31 RGMB CELSR2 LPXN KCTD5 ARL4A ADAM19 DAZAP1 POU2F2 NR2F2 ARHGAP9 UBE2G2 CSNK1G3 UBASH3B SERPINI1 BCL2A1 RHOB PDZD9 KIF3C HTATIP2 EMC4 MGST3 DYNC2I2 SLITRK3 CASP3 ALDH16A1 PPHLN1 PRKAB2 RHBDL1 CEP170B ZC3H7A LRRN3 CAVIN1 UVRAG FOXH1 FBXW11 FTL RIBC1 BOK CLCN4 MRPL28 COLGALT1 APOBEC1 CCKBR CD63 SNAPC5 PLEKHF1 CEMIP2 VSTM2B MTPN CCND1 UQCRQ RNF115 OLA1 SMAP1 USP12 TRIP10 NME3 COQ2 FNDC5 RCAN2 AARSD1 HECW1 MACF1 ARHGDIB GNG2 IGSF3 MFSD1 AIDA SSBP3 TYROBP HS2ST1 RDX PKIB TLL1 HMGN3 EPHB6 RASSF4 PPCS CD300A SP110 ECH1 HRAS PNPLA3 MREG MAGT1
